Source: Rummagene, which extracts columns of genes from supplementary tables. Genes are given as human symbols even where the study used another organism, and not in the table's order.

Genes (8): ATG3, ATG4B, BAX, BCL2, CASP3, GAPDH, MAP1LC3A, MYC
Column: jcmm0019-0786.pdf-3-Sp1

Paper: PMC4395193
